Paper: PMC4674692 (part 1 of 2)
Gene lists read by software from the paper's tables and supplementary files (Rummagene). Names were converted to human gene symbols, whatever the organism studied; row order is not kept.

Column: ncomms10044-s11.xls-Sheet1-MCF7_TAMR
Caption: Supplementary Data 2ETR-specific prognostic gene signatures. We obtained ETR-specific gene signatures by collecting the top 10% of upregulated genes in MCF7 vs. ETR using RNA-seq data. Genes can be contained in more than one list and the gene number is different since the number of differentially regulated genes is considerably different depending on the cell types. The overlap between different gene signatures is extremely limited, especially between MCF7T/MCF7F vs. LTED/LTEDT/LTEDF
Genes (11): RCAN1, CPM, PGM5, CD36, SPANXA2, NPNT, EGLN3, LRP2, SCIN, TACC1, UGT1A6

Column: ncomms10044-s11.xls-Sheet1-MCF7_FULVR
Genes (29): LAMC2, TFPI2, EPAS1, ANXA8L1, ANXA8, PRICKLE1, ITGB6, IGFBP3, SCARA3, TNS3, DOCK11, DIO2, NTN4, TGFB2, FXYD5, CCN1, SLC1A3, FSTL1, ARHGAP29, CAVIN1, EGR1, SEMA5A, ADAMTS9, HEG1, L1CAM, RGL1, MOB3B, MID1, ALDH1A3

Column: ncomms10044-s11.xls-Sheet1-LTED
Genes (11): PARM1, RASD1, LXN, S100P, PMP22, CEACAM5, FGFR3, LRP4, BASP1, C2CD2, CEACAM6

Column: ncomms10044-s11.xls-Sheet1-LTED_TAMR
Genes (19): RASD1, NPNT, LRP4, CEACAM6, C2CD2, FOLH1, BANK1, L1CAM, TGFB2, TFPI, GLDN, SLC52A3, LDLRAD4, ZIC3, ELF5, PMP22, ADM, MAP2, GNA14

Column: ncomms10044-s11.xls-Sheet1-LTED_FULVR
Genes (39): CXCL17, ADAMTS9, FAM20C, C2CD2, ELF5, UGT1A1, MAP2, SLC16A14, ZNF431, LRP4, LDLRAD4, KRT81, ABCG2, CPE, CEACAM6, CDK6, GLDN, PDE10A, CAVIN1, MID1, NPNT, PAG1, SASH1, ALDH3B1, GABRB2, TIPE3, ITGB6, S100P, SCARA3, AKR1C3, MEF2C, SOWAHB, SYT16, EPAS1, PEG10, PMP22, BASP1, TSPAN1, CEACAM5

Column: ncomms10044-s13.xls-1-gene_short_name
Caption: Supplementary Data 4Cell type specific expression of SE clusters-associated genes. Considering the genes putatively regulated by the SE-regions identified, FPKM values from RNA-seq are provided (separately for each cluster).FPKM values are reported for each individual cell line
Genes (206): TRIM14, AZIN1, PIK3CB, HDGF, H3C14, LARP4B, TTC7B, RACK1, SACK1H, JUP, PAQR4, TEAD3, BCL3, ZNF213, SLC11A1, TBCC, HEXIM1, ID2, NBPF10, BICRAL, MARCHF10, C9orf50, RNF213, NBPF9, ATXN7, XRCC3, ZNF341, SLC37A1, C6orf132, C3orf49, PDE4DIP, KRT7, CLTCL1, CROCC, JUNB, ATP5F1D, LHFPL7, TEF, SETD1B, LIPC, SOX4, CYRIB, ARRDC1, FAM174B, ZBTB7A, KRT83, EPS8L3, SHQ1, GLIS2, KDM2A, GRK2, C2orf42, FAM20C, PBX1, JRK, LRRC46, SIPA1L1, FER1L6, PEDS1, TMEM259, ZFTRAF1, PKMYT1, CCDC51, STX10, UBE2V1, TUFT1, HSPA1B, SMARCA4, TMPO, ALDH3B1, TOM1L2, RAI1, PLXNB1, SEMA3F, YY1, TRIM33, FLNA, AOPEP, THOC7, MRPL24, POTEG, CCNK, GRIN3B, MIDEAS, LPCAT1, BAD, ZDHHC7, SOX13, METTL25B, CNNM4, KRT86, IER2, EXOC3, FBRS, TRIM7, SCRN2, PSCA, TFAP4, SLC26A11, KRT81, TACSTD2, IRF2BP2, GPR137, S100A11, SLC39A1, GEMIN7, LTBP3, OSR2, CNN2, GRHL2, HM13, PPP1R37, TMEM120B, MIDN, TTC9, TANC2, FOXH1, RPS6KB1, HEXIM2, CCDC85C, IQSEC1, BAHCC1, MCRIP1, S100A10, ENDOV, ADAMTSL4, RUBCN, ETNK2, PIM3, LRATD2, SP6, ACBD3, NIBAN2, ZNF750, ARHGAP35, LMTK3, SLC38A2, RC3H1, PLCB3, ACTG1, KIFC2, SREBF1, NANS, NFKBIA, GREP1, MAPK15, S100PBP, CHKA, RHOF, FSCN2, SCYL1, DDIT4, IRF2BPL, CASZ1, UCK1, TUBD1, HOOK2, PCDH1, CSNK1D, PALM3, CDH1, PIAS4, PRR14, ADCY6, ZNF296, ZFHX3, CACNG4, CDC42EP4, MKNK2, CYTH2, ASAP1, PPP1R27, EHMT1, PLXNB2, YARS1, PRKCD, CEBPB, RHEBL1, LLGL2, SLC9A3, MCL1, TBCD, STK3, MPND, NHSL3, TRIM52, CTDSP1, TOB2, ZFYVE21, TNRC18, SLC25A10, PFDN4, ISG20L2, KRT80, SH3GL1, UNC93B1, PPP1R13B, KLC1, SPACA6, TLE2, GSTM3, SLC25A1, H2AC18, AP2S1, GNAS, HES1

Column: ncomms10044-s13.xls-2-gene_short_name
Genes (166): PPM1E, SP2, PMEPA1, FNTB, SRRM3, N4BP3, ASB7, KRT8, AHNAK, PTPRT, VMP1, CAMK1D, LRRC74A, TFB2M, DNM2, SLC17A5, FSCN1, FRMD4A, ARL8A, CDKN2B, JUND, PRICKLE2, PPCDC, MRC2, CGN, THRB, ABCC3, PIK3C2B, PKD1L2, ABCA1, AMOTL2, BCAR1, RIPK4, CHURC1-FNTB, SPINK4, MSX2, NTN4, SACK1A, KRT18, YY1, AXIN2, LRP5, RHOV, LRIG2, USP8, CDKN2A, MMP17, VAV2, PLCD3, PLEKHA6, NTSR1, ETNK2, ITGB6, TXNRD1, KDM5B, KLF10, CHRD, METRNL, NT5C, PRKCE, B3GNT2, INAVA, PLXNA1, LMOD1, PROSER2, SYNPO, TANC2, WIPI1, DLX2, NOTCH1, VIPR2, ARID3A, GPX2, PDXK, NMT1, SPATA9, SPINT1, MTAP, TIMM17A, WWC1, RNPEP, LYZL1, GRAMD2A, ELF3, GPR37L1, ERGIC1, TLE6, FAM50B, IRX2, MARCHF10, SOX13, ESYT2, SHISA4, TRIM37, ACSBG1, MAX, SIPA1L3, APPBP2, PKP1, SNRPE, KCNC3, KRT78, CNST, TMED1, SLC16A5, CUX1, HSPB1, VTI1A, LMNA, ARSG, KISS1R, SPINT2, SLC16A6, CABLES2, TRIM16, EDN2, PLEKHG4B, RAB15, TCF7L1, SLC25A29, SMAD6, C14orf93, VAC14, TRIM33, TFAP2C, SH3RF1, CD47, KCNIP1, KDM2B, GRHL2, PXN, SCCPDH, KCNG1, RASA3, OR11H2, GNG7, TINCR, CYP24A1, GTF2IRD1, CYP11A1, MSI2, NECTIN4, ERCC1, ABCA4, SEMA4C, PTPRF, LAMA5, ARMC7, ZNF608, ATP9A, TUFT1, NAV1, ANKFY1, TNS1, IPO9, MYPN, SYT15, FAM178B, MTSS2, IRF2BPL, CELSR2, C9orf50, CRABP2, PRPF18, ABHD11, CHURC1

Column: ncomms10044-s13.xls-3-gene_short_name
Genes (97): ANKRD46, ENSA, TMCC1, SIAH2, MTA1, BZW2, MUC1, VAT1L, PLEKHG4B, DGLUCY, CYRIB, SLC19A1, CEMP1, CRIP2, MYOF, MICALL2, MYO5A, CALML3, GNA12, KRTCAP2, GLDN, WDR59, ITGA10, LDHD, DENND3, RIN2, PDPK1, ST3GAL4, LSM3, UBC, IFT122, CCR7, LXN, GATA3, PSMA6, CLEC3A, COL18A1, PRSS8, IGF1R, TOMM20, OSR1, SPPL2A, ACTN4, DOP1B, RARRES1, CAPN12, TEX44, KIRREL3, PRICKLE2, ARFGEF2, SH3BP5, CAPN7, BCAS1, AMDHD2, KIF22, DNASE1, EMC3, TMEM184A, SLC24A3, DSCAM, ZNF853, SLC2A1, GFM1, OLFML3, BCKDK, AP4E1, EFCAB12, TRIM46, KAT8, TIPE3, PRSS36, GRHL2, NBPF15, CXXC5, CCN5, CDC50B, MYO5C, TCHH, TEX22, MAFK, HJV, CSRP1, PRKCH, INTS1, TARBP1, TACC3, HK2, MBD4, PAWR, RAPH1, ZNRF1, PHLDA3, ZC3H12A, THADA, GPER1, DHRS2, GPR146

Column: ncomms10044-s13.xls-4-gene_short_name
Genes (67): ASCC2, PACS1, BCL2L1, EEFSEC, SYT1, KIF5C, PNKD, OR4F21, MTMR12, INF2, GBA1, TMBIM1, ATXN7, LFNG, SYPL1, BATF, HS6ST1, RAD51B, MARK2, BCO1, KYNU, THOC7, HSF2BP, MB21D2, RNF223, ZFHX3, RORC, PFDN4, C2CD4D, RCAN1, KRT81, AKR1C2, ZFAND2A, WWOX, AHDC1, CPEB4, ASPSCR1, LMTK1, KRT7, C3orf49, ADAMTS9, KRT86, BRAT1, BAIAP2, SNX27, KRT83, THEM5, IGDCC3, LGALS3, BCAS2, CAPN5, ARRB1, CABIN1, TM4SF1, CLEC2D, RXRA, MEF2D, IER5, SBNO2, CLDN4, AAMP, GINS2, GHR, OMP, MTX1, PVALEF, GSE1

Column: ncomms10044-s13.xls-5-gene_short_name
Genes (64): ATP5PD, IL18BP, PTPRJ, PAK4, ARHGAP35, NBPF14, EHF, ANAPC15, ZNF385A, NTHL1, PREX1, SOX6, NBPF15, ZBTB42, TBC1D30, EEFSEC, LDB3, HID1, BASP1, PSPC1, CDYL2, KLHDC4, LAMTOR1, AP2S1, ZFP36, SPAG9, CAPN9, VPS37C, NPW, SNX6, RHOB, NHERF2, HNRNPL, AKT1, VIL1, CERS2, CCDC57, SLC2A6, S100P, RUVBL1, FASN, CEACAM6, CDR2L, JPH3, RXRA, FOXA1, TSPAN1, NUMA1, CEP170B, FLYWCH2, CALML5, LRTOMT, GNS, MAL, BCOR, MPHOSPH8, CBX4, SHANK2, CACFD1, SERTAD1, PWWP2B, KCTD2, SHROOM3, TARP

Column: ncomms10044-s13.xls-6-gene_short_name
Genes (65): STARD10, STARD13, MISO1, SLIT1, XBP1, CD9, GSE1, GJA3, CCDC88C, SLC38A1, DNAJB12, PACSIN1, SUPT4H1, SPATA46, EEIG1, GPR156, S100A16, PRLR, NDUFAF6, IGF1R, ARHGAP19, RNF43, CANT1, PREX1, RFC3, NMD3, NRSN2, GRHL2, GPR68, NBPF1, RAP1GAP, DSCAM, GALNT10, SDC4, WDR59, RARA, MLPH, ZNRF1, GATA3, TTC39A, BFSP2, HK1, ESR1, IER3, DPM2, TBC1D16, GINS2, FOXA1, PECR, P2RY2, PLCH1, C14orf132, SPTSSB, C1orf226, DKK1, TOP1, F12, ITPK1, TSPOAP1, SPDEF, TEKT5, MREG, CCDC170, RBM20, NOS1AP

Column: ncomms10044-s13.xls-7-gene_short_name
Genes (58): ARHGAP39, C19orf25, FRAT2, TP53TG3B, GINS2, VPS9D1, CWH43, ST3GAL2, BOP1, SPG7, ADGRB1, LRRC24, GSE1, GPT, ZC3H3, CSNK1D, SLC16A3, UNC45B, BICRA, DNAH8, APC2, PLEC, FCGR2A, TSPAN15, PPP1R16A, ZFPM1, PLS3, CEACAM16, ZNF251, HSF1, BTBD6, OPLAH, FANCA, HCAR2, DRAM1, HCAR3, RECQL4, PMF1, NHERF1, ZNF276, TLE3, MYO1D, SCX, TONSL, EPPK1, SLC33A2, DGAT1, CIC, PACS2, ZFP37, NAT9, BGLAP, BRF1, PMF1-BGLAP, C8orf82, LRRC14, RPL13, ABCG1

Column: ncomms10044-s13.xls-8-gene_short_name
Genes (48): FAXDC2, TRIM24, SAMD11, PIEZO1, PNPO, TAC4, TET3, SMARCD2, DDX42, ARL8A, BCL9L, SIK1, PSMD12, SREBF1, MRPL51, TOB1, PRR15L, PRRC2B, CEBPA, RAI1, CUEDC1, SLC44A2, LARP1, BAMBI, FMOD, NOC2L, CXCR5, VEZF1, SPIRE2, UBE2H, GAPDH, ANKRD11, METTL2B, TM4SF18, PITPNC1, TGFB2, DNAH2, CTU2, DGUOK, KDM6B, KIAA1217, IER5L, NCAPD2, CPSF6, GPR37L1, TNS3, WWC1, LYZL1

Column: ncomms10044-s13.xls-9-gene_short_name
Genes (34): TSKU, ETNK2, HDAC11, IL17C, ZC3H18, CXXC5, CELSR2, TMPRSS3, TFF1, ID2, E2F6, PEBP4, USP32, PPM1E, KLHDC4, CIMIP1, MAD1L1, RHOD, FOXN1, PPFIA4, TRIM37, FAM178B, DLG5, ARID5A, SLC7A5, CYBA, CBFA2T3, FCMR, MYOG, KCTD3, SOX13, IL24, VXN, KCND3

Column: ncomms10044-s13.xls-10-gene_short_name
Genes (37): TANC2, RMND1, BACH1, TUBD1, AHRR, TNFRSF1A, ZMIZ1, TSSK1B, EXD3, SNAI1, QTGAL, PDCD6, PRR7, KRT19, CYB561, SCNN1A, PDE4A, NDST1, PLEKHG6, DCPH1, MARCHF10, PDLIM7, GRK6, CD34, ANKFN1, CDC37, KRT15, DCP2, RTN4RL1, DBN1, MCC, NRARP, CBX8, MPPED1, CAPG, DDR1, VMP1

Column: ncomms10044-s12.xls-8-Molecules
Caption: Supplementary Data 3IPA analysis of epigenetically reprogrammed regions. We run IPA pathways using the clusters (13) identified using dynamically reprogrammed H3K27ac regions. Enrichment analysis are reported for each cluster using a -Log10 (p-value) (Fisher's exact test) along with their ratio (the number of total genes in the pathway found de-regulated divided by the total number of genes annotated in the pathway). The list of genes in the pathway is also provided in the last column
Genes (21): SCD5, BCAR1, GIT1, DNMT3A, PAFAH1B2, DSE, HSPA8, TCF7L2, KLF9, DBN1, ETNK2, HLA-C, NR2F1, FZD2, EPB41, KCNJ4, PMAIP1, PLPP1, SERPING1, PDE8B, CDC42EP1

Column: ncomms10044-s12.xls-10-Molecules
Genes (10): ASS1, PKIB, TFF1, FGFRL1, PGR, ATF6, DOK7, IGF1R, KYNU, STAT6

Column: ncomms10044-s12.xls-11-Molecules
Genes (21): ESR1, LETM1, IDUA, LPIN1, CYB5R3, SGPP1, UGT2B15, ENAH, CXCL12, CDKN2A, RAB4B, LIAS, IL17RC, GUCY1A1, RBL2, RAPGEF3, CDKN2B, RPL9, JMJD7-PLA2G4B, SLC27A4, DUSP2

Column: ncomms10044-s12.xls-12-Molecules
Genes (12): EGLN3, RASSF5, FZD3, DUSP9, ABCG1, ATP2A1, QPRT, FOXG1, GPAT2, CDH4, FGF2, CNR1

Column: ncomms10044-s12.xls-13-Molecules
Genes (7): TH, CHRM1, BCL2, SLC6A12, GAL3ST2, GGT6, S100A7

Column: ncomms10044-s10.xls-Uprestream_Regulators_MCF7s-Upstream_Regulators
Caption: Supplementary Data 1Ingenuity Pathway analysis for upregulated genes in ETR cells. We compiled the total gene list for upregulated genes (all ETR vs. MCF7) and then created gene sets that were found expressed at higher levels in only one cell type (by excluding genes found in more than one cell type). Next we combined MCF7T and MCF7F vs. LTED, LTEDT and LTEDF and ran IPA. IPA canonical pathways, Upstream regulator analysis, Biological function analysis and Network analysis are reported in sub-tables
Genes (570): IFNA2, GDNF, GCG, TCF4, PRRX1, CEBPA, ACKR2, IRF3, MST1R, SCN7A, WWP1, NFKB1, TEK, PRR7, EGLN2, PSEN1, CSF1R, PDE3A, GH1, SP3, PTGER4, HSPB2, AR, GDF9, NR0B2, FBN1, ELK3, EZH2, ERFE, PKNOX1, H1-6, TNFRSF1A, IFNA14, RAD9A, IRGM, IFNA4, BICC1, NKRF, BCAP31, CTNNBIP1, POR, CCN5, ADAMTS1, F2RL3, NFKBIE, IFNA10, PTEN, ELK4, FXYD5, RAMP3, ESR2, KCNK9, LMNB1, AATF, LIPG, BGN, CKS1B, NFATC2, JAK1, NR1I2, COL9A1, GNA15, SLC9A3, MED1, IFNAR1, POU4F3, BRD2, FOSL1, SMARCA4, MMP9, EIF2AK2, TAB1, ELAVL3, IFNA8, MAPK8IP2, LIPE, UBA7, IQGAP2, GTF2IRD1, ENTPD1, CAMP, TGFB2, FOXH1, NCOR2, CCN1, F7, MEF2A, HERC5, MAPK1, SENP6, FGFR4, LILRB1, TSC22D3, MEF2D, CHRM3, GNA14, IL17F, PPARG, EGF, GATA1, IFNA6, DYSF, IFNA5, RIGI, ATF3, CALCR, STING1, GRAP, TRIM24, PPM1A, CDON, CSF2, ISG15, MAVS, COL18A1, MED6, SELPLG, IFNL1, RCE1, FANCD2, DUOX1, VIM, AFAP1, IRS1, TAF6, RHO, EBI3, PTGER1, DLG4, TICAM1, SBDS, S100A7, SPARC, PELI2, RNF7, IFNG, RAB1B, P2RY1, SFTPA2, ERBB2, GABRG2, SOX12, DIDO1, FABP5, DAB2IP, ERG, SP1, STAT1, TREM1, CD40, ADAM9, PDLIM2, BIRC5, MAPK8, ALOX5, JUN, FBLN2, FGF2, ZNF536, AMBP, DCN, PGR, MED14, STAT2, BAG1, TNIP3, RAC2, ZYX, SND1, SRC, ATP1A2, MEMO1, STK40, FANCA, RET, CD14, TIAM1, MAPK9, XPA, NSD2, PARP1, F2RL1, MIF, SRF, MKNK2, FANCC, PRTN3, BMP7, EP300, IL4, PPRC1, PTGS2, BRCA1, JUNB, IL1B, IL2RG, ATF2, CSF1, PPP1R1B, IFNLR1, AP2M1, IRF9, EHD1, VPS18, TNFRSF10B, TNFSF10, ITGA2, BMP6, PTGES3, IL6, MTTP, TAPBP, KSR2, TRAF2, SMARCB1, TRAF7, LPAR3, GNB1, MAPK8IP1, DACH1, MAP3K3, AGO2, SERPINE1, MAFK, PRKCE, EGR1, HMGN1, IRF7, FADD, CXCL1, TLR2, CEBPB, P2RY6, FOXL2, CHRM4, F2, SQSTM1, CHRM1, MFGE8, KITLG, ZBTB16, E2F1, TNF, IL2RA, TLR7, IFNAR2, TNFSF11, TMSB4X, BMX, CYP1A1, CLDN7, PPIF, CD44, IFNA21, DUSP4, EIF2S1, USP18, CCL21, MAFF, F10, PRKCB, MYH10, IL27, MLST8, SENP5, MAPK8IP3, IL17A, FASLG, B4GALNT1, IL1RN, RASA1, AGER, IFIH1, ITGA5, S100A4, PTX3, PARK7, ADORA2A, LPAR2, HSD11B1, AGTR1, HOXA4, ITGAX, TNFRSF12A, MAP3K8, KRAS, TGFB1, ASAH1, FOXO3, ITGB1, ADCYAP1, TRAF6, IL32, CLTC, HDAC9, IL25, ETS2, DOCK8, THRA, IL13, TIMP1, HSF1, TLR3, LRP1, NGF, IKBKE, DDX17, DRD2, WNT5A, TP63, ANGPT2, TCOF1, PPARA, NR3C2, CREM, NTF4, IL15, RPS6KA3, TMEM9B, IL5, RUNX2, OTUD7B, ELK1, NRG1, MAP3K12, PSMD4, SPTAN1, ZEB1, ITGB3, PLA2G2A, IL1R1, NFATC3, GNAO1, ESRRA, AFP, REL, PPP5C, NFIB, FOS, IL1A, TLR4, MTCH2, LPL, PIP5K1A, H1-1, SYK, ETS1, HDAC1, GTF2I, OCRL, IRF5, VSNL1, PDE6B, ICMT, RPS6KA4, JAK2, KCNMA1, HGF, CREB1, MACROH2A1, LPA, IFNA7, THRB, IRS4, SERPIND1, N4BP1, PRKD1, PGF, INS, PRKCA, LCOR, IGF1R, RNF187, MAP3K7, IFNE, IGF1, CCR1, GNA13, DYNLL1, CAMK2A, PTPRR, WT1, NUPR1, SOCS6, NR5A2, ATXN7, PBX2, CTNNB1, EGFR, OGA, NCOA2, LIF, ALDH1A2, PDCD4, S100A8, SNAI2, TBP, PTPN1, KLB, TBPL1, SSRP1, HRAS, CIDEC, TGM2, HSPB6, SMAD2, USP8, MYC, CREBBP, MAFG, FLII, STAT3, RGS2, IFNB1, TP53, ATOH7, NLRC5, ATM, KISS1, CXCL8, CCL5, FGF14, GNB2, LIMS2, APOB, GFRA2, NR3C1, CD300C, COL17A1, EWSR1, HIF1A, SENP7, CSF2RA, FBXW7, RSL1D1, CDX2, OPRK1, NOD1, TNFRSF25, CNOT7, TRPM2, CD300LF, IRF1, TIMP3, VEGFA, GRN, BSCL2, KLHL2, DUSP1, IFNA16, NOD2, EPAS1, KRT18, DEF6, CYSLTR2, SUPT16H, ESR1, NFKBIA, TSC22D1, PF4, RAB7A, IKBKG, MAP3K10, SOD1, MLYCD, ETV5, KIDINS220, FAS, BDNF, ITGA6, MVP, IFNA17, RELA, CSF2RB, KMT2A, ARAF, IRAK4, DNASE2, OSM, VCP, INSR, NLRP12, HIVEP2, NFIX, LAMA1, PCYT2, F2R, RBPJ, IKBKB, SASH1, PTPRJ, CITED2, TNFRSF18, LDLR, CAMK4, MAPK10, SP100, PITX2, IL33, IAPP, MAP3K11, HLA-B, DICER1, SLC17A6, BMI1, DRD3, ILF3, SOCS3, DAB2, ZDHHC2, HNRNPA2B1, IRS2, CCNT1, RPE65, SMAD3, TPSD1, MMP8, PPM1B, TLR9, CCKAR, MYD88, HTT, IL18RAP, DGKH, SOCS1, GAPDH, HMGB1, NTS, IL1R2, HDAC6, EMD, CDK4, APOE, HOXD10, IL2RB, ACTA2, TNFSF12, RAF1, CXCR4, FOLR1, MAP2K1, VAX2, CLDN2, SCN1B, AFAP1L2, HRG, SAMSN1, TH, PELP1, GRM3, RPSA, PLAUR, NTRK1, HLX, RPS6KA5, ACKR1, ELF4, CXCL12, HSPB8, PAF1, DNAJA3, FAT1, SYVN1, HSPB3, CCND1, NME3, SOX11, MITF, CHUK, GAL3ST1

Column: ncomms10044-s10.xls-Upstream_Regulators_LTEDs-Upstream_Regulators
Genes (283): TNF, ESR1, SOX2, CRTC2, RGS19, OGA, RIPK2, LPIN1, SYVN1, ZNF652, MPO, UBN1, HTT, ACOX1, SP3, JUND, NFATC4, RORC, CEBPB, CD33, GSAP, CREM, TP73, NPC1L1, PIAS1, TAF5, NKX3-2, FBN1, MAF1, ENTPD7, RARRES2, NAT8, SMAD4, FDFT1, TBX21, SP1, JUNB, SOX5, GH1, INSIG1, HIF1A, SLC13A1, RGS11, HDAC4, WT1, L1CAM, CGA, NPPB, SORCS1, BRD2, PSEN1, NRIP1, UPK3A, CEBPA, DDX25, BACE2, AHCTF1, CNR1, EPAS1, TGFB1, ATP2A2, NR1D1, ALDH1A1, IDE, SLC25A10, BDNF, SRF, MLXIPL, CYP51A1, SFRP1, ITM2B, ITM2C, NR1I2, DHCR24, MME, NANOG, HPGD, OSBPL8, HMGA1, TEAD4, STAT6, PPARGC1B, FH, FOXO1, ACACA, ECE2, NR3C2, FOXO3, AHR, NFE2L2, SORL1, PTPN11, E4F1, ACSL5, APOB, KDM5B, INSR, ITGB5, CALHM1, TRPC4AP, FGF21, CREB1, ELOVL5, LRP1, SIK1, RAB1B, CDK9, MYC, VDR, HSPG2, LRP2, ACAT1, HSD11B1, LIPE, SOAT1, NAMPT, ADTRP, ADRM1, COX6A2, FOXO4, SOX11, FXN, MAPK14, NFYA, IKBKB, INSIG2, LEP, FGF1, IL13, NMNAT1, EGF, IRS2, TFF2, RGS9, MPZ, EZH2, CRYAB, GPER1, PA2G4, ATXN1, ACACB, ARF3, HOXA13, IL1B, PLIN1, PPARGC1A, RORA, THRB, NR4A1, SNAI1, BIN1, PEX5L, FBXL20, XBP1, GATA4, QPCT, MBD3, CYP27A1, GNB2, POR, STAMBP, PRLR, NR0B2, TGM2, CNTF, INS, PPARG, CDK5R1, HNRNPA2B1, GGA1, HNF4A, ATM, FGF2, ECE1, FBXL2, BATF, CFL1, TSPYL5, PSME3, UXT, CBFB, IFNG, CASP1, SRY, TUBB3, GTF2B, CDCA7L, ATP1A2, TRIB1, SCAP, FGF7, MAPK10, PPARA, RTN3, BMPR1B, RAB1A, NR3C1, FOS, RTN1, AR, UCP1, CLOCK, OTX2, WNT3A, ATP1A1, TXNIP, CFTR, USF1, KMT2D, PPP3CA, RGS7, SUZ12, RGS6, TP53, CIP2A, MSX1, CBFA2T3, SERPINA3, SNAI2, ADORA2A, SLC11A2, ERBB2, SOX9, POU5F1, APBA1, FOXA1, SREBF2, CTNNB1, VPS26A, NR1H3, TREM1, DKK1, GATA6, CYP3A4, IGFBP2, SELPLG, ETS1, ATP7B, PARP1, NR1H2, MAPK9, ACLY, SREBF1, SIRT1, NOS2, MECP2, HOXA10, ESR2, IRS1, GLI1, NPC1, TFAP2A, MTHFR, MBTPS1, ADIPOQ, SPDEF, FABP2, TNK1, ENC1, NR1I3, GNB1, HM13, ELF3, CLDN7, CST3, NCOA6, ESRRG, APBA2, LEPR, IHH, ZBTB20, FST, TP63, HIC1, ATG16L1, PAX7, PICALM, RBM5, SOX6, RTN2, TRDN, NR2E3, KLC1

Column: ncomms10044-s10.xls-Networks_MCF7s-Regulator_Effects
Genes (825): CEBPA, NCOA2, HSPB3, NSD2, EGF, PTPN1, NKRF, PARK7, IFNE, HSPB6, CALCR, FASLG, SCEL, UBE2QL1, CD300C, COL18A1, CCL21, IFNA2, IFNL1, PRR7, DGKH, DNAJA1, MYH10, CALD1, MAP3K8, IRF9, PTPRR, ABLIM1, IRF1, TGFBI, CNOT7, AFAP1L2, FOSL1, FANCD2, ETS2, CYP1A1, HTT, KRAS, PEAK1, MAPK8, FIGLA, GNB1, FANCA, TAPBP, IKBKE, FBLIM1, SASH1, NFIB, ERBB2, PRKD1, GPR108, DTX1, ADGRL2, IRGM, LIF, LIMS2, SP100, RELA, LAPTM4A, PLXNA1, SDHB, NFATC2, POU4F3, CD14, ANGPT2, ALDH1A3, CAPN6, NCOR2, MYD88, DRD3, TMSB4X, LDLR, UNC13D, NEUROG1, TNFSF11, IL1B, CXCR4, IDH2, SCN1B, EGFL6, CHST11, RNF187, MX1, SMAD3, TNFRSF25, IL17F, CLDN2, DACH1, PPIF, MACROH2A1, PCDHB5, PTGS2, LIMA1, FOXL2, MFGE8, SAMSN1, IL4, FAS, DCN, CEBPD, CSF2RB, KLHL2, STK40, S100A4, PTPN14, TAB1, GPR85, MAPK8IP1, JAK1, VCP, HSPB8, UBD, IFNG, DHRS3, TUBB3, CXCL12, KMT2A, MLYCD, CD74, GABRG2, PHLDA1, AMOTL2, PITX2, SMYD2, NME3, PAF1, FBN1, HEG1, MINK1, RAB1B, APP, HIVEP2, TNFSF10, TM4SF1, FADD, LPA, SETX, PPM1A, WNT5A, SOCS1, ESR2, GTF2IRD1, EHD3, MYH9, HERC5, NRG1, TNFRSF10B, IGF1R, GFRA2, ADAM9, CSF2RA, RAF1, TMEM201, GPM6B, TIMP3, RNF7, MED1, GAL3ST1, PIP5K1A, ERFE, PSMD4, SCD5, PTPRJ, OGA, SLC31A2, SERPINB7, F10, GDNF, GAPDH, CCNT1, OAS1, ALOX5, IFIT2, CEP164, IL1R1, FLII, MRAS, CHRM3, APOL6, CCN1, CACNA2D3, DYSF, CHUK, F2, MLST8, F2RL3, PDLIM2, PRKX, PCYT2, KITLG, GNA13, TERF2, PSEN1, DRD2, PPP1R1B, CCN5, CCND1, PPARG, PRRX1, MET, DICER1, PTGER4, DUSP4, LAMB3, BIRC5, APOB, P2RY6, MEF2A, BRD2, LIPE, ATXN7, GATA1, ITGA5, FBXW7, FXYD5, ALDH1A2, IL27, NLRC5, ODC1, IFNA5, RCE1, SERPIND1, IFIH1, CD44, FZD2, DNAJA3, RAB31, USP18, PBX2, MTTP, TRAF2, SYVN1, ACKR2, SEMA7A, MED6, IRF7, TMEM9B, SMARCB1, CYSLTR2, CAMP, TIAM1, CSF1R, GPR146, APOE, USP8, NLRP12, HLX, CHST8, IGSF3, FOXO3, MAPK1, CDK4, LY9, CEBPB, ETS1, TNF, ARPC1A, TBPL1, EZH2, TSC22D3, PDE6B, PF4, PTGES3, FANCC, NFKBIE, MAP3K3, RPSA, DUOX1, MAP3K10, SNCG, SPTAN1, ITK, ERG, BMP7, REEP5, TRIM38, PADI2, NUAK2, CXCL8, PGR, SUPT16H, MAP2K1, ITGB1, SENP5, E2F1, KCNQ5, ADCYAP1, NTS, IL31RA, CSF1, SREBF1, MAFK, ELF4, CAMK2A, SND1, MAFG, RSL1D1, ZFP36L1, SRF, ATM, PITX1, MEF2D, LOXL2, MAFF, TLR2, AGTR1, IFNA21, EGFL7, HRG, HSF1, TIMP1, MAP3K12, SLC6A3, SERPINE1, HOXD10, S100A8, ACTA2, IFNA8, COL9A1, GTF2I, CCL2, DNASE2, CSRNP1, TGFB2, CTNNBIP1, PELI2, KCNK9, CARTPT, AP2M1, MRPL36, IL25, TNFRSF1A, CITED2, IFNA4, TBP, IL2RA, CCKAR, RAC2, IFNA17, EGFR, CACNG4, NFATC3, ELK3, TJP1, BAG1, UGT1A6, MAPK10, ARHGDIB, AMD1, CLCN1, PPP5C, PPM1B, IRAK4, TNFRSF12A, IL18RAP, NFKBIA, LRP2, POP5, FOLR1, PRKCA, VEGFA, XAF1, CPNE3, STAT3, LAMC2, RGS2, GAL, FBLN2, RPS6KA5, IL13, SPRR3, STAT2, AFAP1, KIDINS220, NR1I2, ILF3, PLS3, IL32, LRP1, NR0B2, BSCL2, LPAR3, QPCT, TICAM1, DTX3L, PPFIA4, TNFSF12, MVP, FABP5, HSPG2, EPAS1, TBX3, LCOR, IL17A, OPRK1, APCDD1, FGF14, TGFB1, MFAP2, IRF5, IKBKB, HGF, IL6, IFNAR2, ITGA6, EWSR1, LILRB1, SCN7A, ASAH1, STING1, GOT2, NR3C1, PTGER1, ESRRA, NFIX, ZBTB16, TCOF1, PRKAA2, FSTL3, RIGI, ABHD4, ATOH7, LPAR2, PDE3A, TLR4, FOXC1, CHRM4, SLC25A10, CGN, ITGA3, AATF, S100A7, F2RL1, MMP8, COL17A1, MAP4K4, THRA, ELAVL3, SYT4, IKBKG, HOXA4, CKS1B, B4GALNT1, DOCK11, JUNB, NTRK1, TCF12, RET, IFNLR1, ATF2, FGFR4, IRS4, FLRT2, MAPK8IP3, INS, THRB, H1-6, REST, DOCK8, ZEB1, AIF1L, RTN2, GRIK1, KRT7, BGN, PKNOX1, ICMT, ZNF536, STAT1, LRRK1, TLE2, PSMB9, HMGN1, GNAO1, IL2RB, FBLN1, IL1A, ETV5, MAPK9, HLA-B, NOD2, TRAF7, FSCN1, NFKB1, GRM3, ADGRA1, CAMK4, CLDN7, KRT18, SALL4, GNA14, TLR7, CLDN23, TSC22D1, HDAC9, ATP9A, TRIP13, PARP1, TCF4, DDX17, EDIL3, GRHL3, ARL4D, PRKCB, F11R, TUBA1A, BDNF, ATF3, MMP23B, VIM, DUSP1, ME2, GRN, SENP6, MLF2, DUSP3, SAMD9, NR3C2, MRC2, KLB, MAP3K7, CTNNB1, SOX11, PGF, TRIM24, WNT9A, MMD, IL1R2, CEND1, SLC66A3, ACKR1, ATP1B3, CRTC1, IGF1, BRCA1, IRS2, SSRP1, MED14, ATP1A2, CADM1, ALPP, ELK4, BMI1, TP53, EIF2S1, RPE65, TLR9, NUPR1, AGO2, TPSD1, MST1R, FAT1, LIPG, PXDN, TIMP2, SENP7, GUCY1A1, MDK, IFNB1, SLC1A3, DYNLL1, DIDO1, IL2RG, MAP3K11, GLIPR1, YWHAG, TMTC3, MTHFR, TREM1, BCAP31, SVIL, AGER, LTBP1, GRAP, PKP3, FOS, SFTPA2, HNRNPA2B1, TPI1, TIMM44, GH1, PLA2G2A, ADORA2A, PPRC1, BST2, IER3, CCL5, EGLN2, SNAI2, CCR1, TAL1, ARAF, KSR2, PLLP, PELI1, TAP1, F7, CDON, PLAAT4, IRS1, UBA7, OASL, NT5E, NAV2, CAMK1D, FGF2, SOX12, IL15, HDAC6, EMG1, JCAD, INSR, PTEN, SDHA, ITGB3, EBI3, TSPO, ENTPD1, IL1RN, ITGAV, IFNA14, CIDEC, SP3, TGM2, TNFRSF18, LMNB1, PTPN21, PLAU, EGR1, PGM5, TRPM2, TAF6, NOD1, CHRM1, SASH3, CPM, AMBP, DDX60, CDX2, STYK1, BICC1, PRKCE, LYPD1, TFPI2, HDAC1, MMP9, RPS6KA4, P2RY1, OCRL, IFNAR1, SMARCA4, GPR156, XPA, ACP2, ITPK1, DYRK3, BMP6, SYK, NR4A1, HSPB2, EP300, ZNF469, NUAK1, ERMAP, FOXH1, CXCL1, GNL1, SOX4, CLTC, VBP1, JUN, PFKL, IFNA7, PRAG1, RHO, VHL, GNA15, ZYX, SBDS, PLEK2, N4BP1, NGF, ITGA2, MKNK2, NR5A2, SRM, PACSIN1, DLG4, ADAMTSL4, NTF4, CD300LF, GJD2, ZDHHC2, KISS1, EIF3G, IPO5, GNB2, IRF3, GDF9, MAPKAP1, F2R, SLC17A6, MYC, SLC9A3, GABARAPL1, IFNA16, RAD9A, OSM, TXNRD1, CRIM1, SHC1, IQGAP2, AFP, PADI3, DAB2, ESR1, CD33, SOCS3, ELK1, PLBD1, SLC43A2, EMD, MEMO1, IFNA6, HRAS, ABCC4, MITF, LPAR4, PRTN3, FBP1, PPARA, CHD5, MAN1A1, IFIT3, CREB1, IL33, VPS18, VSNL1, RBPJ, RAB7A, POR, COTL1, SOD1, P2RY14, MTCH2, IFNA10, CD40, USP5, MIF, SP1, OAS2, DEF6, TH, PDCD4, WWP1, RASA1, PELP1, SRC, SQSTM1, TEK, SYNGR3, DAB2IP, AR, TLR3, PRICKLE1, WT1, EHD1, VAX2, ITGAX, TNNI1, GCG, DYNLT1, SLFN5, OTUD7B, IFT25, HMGB1, KCNMA1, JAK2, HBEGF, BMX, DCDC2, ISG15, CREBBP, PTX3, IAPP, GNLY, SOCS6, CD36, EPHB2, LPL, THOP1, RUNX2, TP63, BPGM, RPS6KA3, TNIP3, RNASEH1, LAMA1, ADAMTS1, CSF2, HSD11B1, CREM, SMAD2, SPARC, IL5, ACACA, AASS, ID1, HUNK, IQGAP1, REL, SELPLG, H1-1, GLS, RAMP3, ATP6V0E1, PLAUR, CD9, EIF2AK2, HIF1A, NPTXR, MAPK8IP2, FSTL1, MAVS, TRAF6
